Paper: PMC13625777
Source: Rummagene, which extracts columns of genes from supplementary tables. Genes are given as human symbols even where the study used another organism, and not in the table's order.

Column: mmc1.docx-0-Target
Genes (5): NPY, AGRP, CORT, YWHAZ, POMC
